Source: Rummagene, which extracts columns of genes from supplementary tables. Genes are given as human symbols even where the study used another organism, and not in the table's order.

Genes (8): ATP5PF F10 F2 F3 F5 F7 F8 F9
Column: 12934_2024_2335_MOESM1_ESM.docx-0-Isolates

Paper: PMC10895916
